Paper: PMC5739744
Gene lists read by software from the paper's tables and supplementary files (Rummagene). Names were converted to human gene symbols, whatever the organism studied; row order is not kept.

Column: oncotarget-08-106415.nxml--Unnamed_0
Caption: Based on an extensive literature research we selected EpCAM, EGFR, HER2, and MUC**1**  Correlation between lg2-transformed and normalized gene expression levels of EPCAM, KRT8, KRT18, KRT5, KRT7, HER2, MUC1, and EGFR, resulting from microarray analysis of primary tumor tissue samplesEpCAMKRT8KRT18KRT5KRT7HER2MUC1EGFR
Genes (7): EGFR, ERBB2, KRT18, KRT5, KRT7, KRT8, MUC1
